Paper: PMC4705677
Gene lists read by software from the paper's tables and supplementary files (Rummagene). Names were converted to human gene symbols, whatever the organism studied; row order is not kept.

Column: supp_gkv1460_nar-02239-a-2015-File010.xlsx-S3-B_Inhibited_genes_190-Table_S3-B_List_of_capping_inhibited_genes_from_multiple_UTR_and_cytoplasmic_capping_target_correlation_studies
Caption: SUPPLEMENTARY DATA
Genes (188): MBTPS1 ASPM ARHGAP12 OGDH YY1AP1 MAGED2 PPARG CWC27 VPS41 ELP2 ME2 KDM3B HSD17B4 USPL1 TAF2 EIF3B MLH1 NUP160 LYAR SLC7A5 COPS2 BBS9 MAGED1 NDRG3 LMBRD2 HERC1 CSNK2A2 ATP8B2 HIVEP2 ARMC8 MMP2 PPP1R12A G2E3 GTF2E2 SPDL1 NAP1L1 TRIM33 DCTN5 DHDDS SLC3A2 MMGT1 BTBD9 SLC9A7 PLS3 CRPPA CDH2 FBXO7 ADPGK METTL13 TGFBRAP1 ABCD3 USP40 PLAGL1 PIGK COG2 HIF1A SRP68 TPD52 RPS16 SIPA1L1 ANKHD1 CMTR1 MAPRE3 DCTN3 PARP8 MPHOSPH9 OSMR YEATS2 NOL9 MAP3K7 ATP13A3 OS9 SF3B3 NUP107 RHOA TMEM144 PTK2 SPEN PTPA RTF2 SND1 FOCAD RANBP2 HSDL1 MTHFD2L DUSP16 RPN2 DOCK4 ZSCAN12 BLTP2 AGFG1 PCMT1 SERPINB6 NSL1 CHD4 CEPT1 RNMT RSPH3 CDC14A STAT1 POC5 RBBP8 CREBL2 CEP44 TRAM1 PDE10A FBXO25 RARS2 PRAME SENP6 UGDH LAMB1 CIRBP SEMA3A ATG16L1 ARHGAP10 FIGNL1 DIAPH1 GLE1 FBXO28 ERGIC3 PDE1A RTCB BSG WDR70 TPGS2 CDS2 EYA3 RBSN NCAPH DDX3X ZNF670 MYBL2 CRYZ PTCD3 TMEM108 TMEM87B WDR26 VDAC3 PFKFB2 TMEM135 CLHC1 WDR3 MOCS2 NUDCD1 HUWE1 VEGFA ARID5B EXOSC2 HNRNPUL1 SAE1 SLC9A6 INTS3 NAE1 THOC5 C18orf54 NSMCE2 NCAPD2 TRMT1L KMT5B ACADM FRYL NUP205 RSL1D1 FERRY3 ATG5 UACA EIF3D ZC3H14 PRC1 CCDC47 STK17A ANAPC4 RBM39 CEP104 CLASP1 MECOM CDYL MYO1C ANTXR2 AADAT UBA6 UTP4 COX7C CHAMP1 PKM UTP14C CTNNAL1

Column: supp_gkv1460_nar-02239-a-2015-File010.xlsx-S3-C_Common_genes_233-Table_S3-C_List_of_common_genes_from_multiple_UTR_and_cytoplasmic_capping_target_correlation_studies
Caption: SUPPLEMENTARY DATA
Genes (230): PALS1 WDR77 CEP55 DDX47 YIPF5 USO1 PAM WDR75 HPS4 IARS1 UROS EIF5 AEBP2 ECT2 QNG1 NXF1 TGFBR1 TM9SF3 GALNT1 TBL1XR1 FTO SEL1L PPP1CC MCM5 HAUS6 VAPA PSAP IDE ZDHHC7 PRPF38A RNF121 POMGNT1 LBR NUP43 PTPN11 NIPBL TK2 ATAD2 TRAPPC6B GOT1 MED6 FBH1 ERG28 BMPR2 XRN2 CSNK1A1 TSPAN3 NUP155 G3BP1 DNAJC1 RAPGEF6 DOCK7 CPNE3 NDUFA9 DHX9 NOP58 ZNF404 SLC38A1 SSR1 RFT1 KDELR1 UFL1 SLC9D1 SEC23B NRBP1 ANKRD17 TCTN3 PPP1R10 TRIP13 HDLBP ICE2 BRIP1 LAMP2 AARS1 MTHFD1 NOTCH2 XPR1 CDC123 CCNB2 MCM6 HTT WASHC5 CCT7 CCT2 POLR2D ATRN SLC44A1 WDR43 OSBPL8 PPP4R1 SRGAP2 AHSA1 PTP4A1 SLTM MYO10 YKT6 ABRAXAS2 EXOSC10 FLNA UBE2D2 BROX CSDE1 LRRC49 CORO1C CLPX KPNA1 KIAA0586 SLC38A2 SQLE GSPT1 PAK1 PPP6R3 NAA35 ERO1A SMG8 CCNT2 USP54 TCF19 EIF3H TIMP2 SAR1A SEC24C UVRAG LAS1L NUP37 ZW10 ENTPD4 CALR KAT6A VRK1 IPO9 CTNNB1 PPP2CA ITGA2 BMP4 RALGAPB SLFN12 NME2 HSPH1 ALG9 ALDOA CPSF3 BAZ1B MTA2 RRM1 DNAJA2 GPAT4 SERPINE2 ZDHHC5 PLK4 PLRG1 ERGIC2 ACO1 BCAT1 CLTCL1 KLHDC3 SLC35A5 RAB31 USP5 RCC2 NCBP1 CTNND1 ACTR3 GOLT1B HELZ ITGB1 SMAD4 DDX10 ACOX1 SEL1L3 MIB1 MSI2 IPO7 MAGT1 SLC71A2 SMC3 COPS3 NPAS2 ZFAND5 EDIL3 SEC61A1 PDS5B CDKAL1 ECD DDB1 ATP5F1C TOMM34 LMAN1 CLIP4 PRKDC TASOR2 MGAT5 CAPRIN1 DDX56 HSPA4 NEO1 TMEM245 ERP44 IL6ST UBE3A INTS13 TYW3 STAT3 CEMIP2 MED13 LMBR1 UGGT1 THBS1 PRPS1 NDUFS1 PDXK CSE1L POLA2 RAB18 WDFY3 SPAG5 LAPTM4A RHBDD2 NBAS G6PD PI4KA THADA SERINC3 NOL11 EXT1 ARHGEF12 TPX2 RPN1 VEZT TMX1

Column: supp_gkv1460_nar-02239-a-2015-File010.xlsx-S3-D_Native_genes_897-Table_S3-D_List_of_Native_uncapped_genes_from_multiple_UTR_and_cytoplasmic_capping_target_correlation_studies
Caption: SUPPLEMENTARY DATA
Genes (891): PHF20L1 CFAP68 TSPAN17 RDX THUMPD3 UBTF FRS2 UQCC1 TDP2 ZDHHC13 SH3KBP1 CASP7 CTDSPL2 AMBRA1 PTGR3 MRPL37 KIF22 PRKCQ RPRD2 EFEMP1 CHRDL1 PRDX4 GTF3C1 SSH2 CEP192 ERMP1 TCF4 STRBP TNPO2 KIF2C ROBO1 PPIP5K1 CTSB MRRF NAA15 ST3GAL1 NUP58 RALBP1 TBC1D1 PIK3R4 HEXA CCDC171 MAPK14 DCLRE1C TMEM63B THRA NPFFR2 CLSPN TRIQK GNPAT CNTROB SSR2 KDM6A TSPAN14 ULK3 ZBTB5 SEC16A MTMR6 SKP2 BTAF1 FKTN ATP6V1H MFSD11 RBM5 SAP30BP SLC11A2 ZNF174 RPS23 LIG3 TKT NUFIP2 ATAD5 KLF12 TMEM87A NR2F2 SLC16A1 MRPS27 PGAP6 MED17 CBX6 DENND4A SGTA SKIL PDE4A SERPINA1 TAB2 ACIN1 ANKH CCDC82 KCTD1 ALG6 KLF6 AGO1 STEEP1 ATP6V0A2 RETREG2 FSCN1 FHIP2A LIN54 TIMP1 PRIM2 RARS1 RNF4 THOC2 GTF3C3 BRWD3 FCF1 TOP2A OPA1 RNH1 EPS15L1 SLC25A32 YTHDC2 STT3B ORC1 MBTD1 ZFAT PCNX1 RB1CC1 NKX3-1 PKNOX1 APEX2 KATNIP SEMA4D RAD51B SNX1 CLPTM1 CDK16 MAST2 CDK9 PHACTR4 CFL2 ARHGAP42 ATP5PF ELF1 MYH9 SLC20A2 MAP3K20 DIDO1 RPAP3 RHOT1 NEDD1 C12orf57 STN1 ZNF91 PARP1 AP1B1 SGCE PRPF6 AP4E1 IFNAR2 CD9 KTN1 DNMT1 RTCA ANTXR1 TMEM203 TIMM21 HAS2 SPNS1 QRICH1 PLXNA1 FANCC HDAC6 BCAP29 ARV1 TMTC3 NDRG2 TIGAR CDC6 LRRC8A HDDC2 BICC1 LMBR1L PRR11 TK1 ACAT1 VPS25 GTF2A1 DHX15 PGK1 MXRA7 KLK2 RAP1GDS1 ENTPD5 WNK3 SOAT1 UBE2T BIRC5 ENPP2 R3HCC1L ODC1 YAF2 SLC41A3 APBA2 ZDHHC21 ITFG1 CLCN4 MICAL2 ZNF329 PTCH1 NHLRC2 ARIH2 AGK CDCA2 NUDT5 NCAPG2 KPNA4 PTPRK MED14 TSPAN9 PNPLA6 PPP5C ALDH7A1 PSMA2 ZNF577 ARGLU1 RNF168 SETX SUPT6H NGDN CD55 PXYLP1 GRID1 DLG1 RYBP SAXO6 AFDN SRD5A3 BLTP1 SYNGR2 ATF6 LDHB FAM76B PLAU JMJD1C UNC119 DHRS2 CSNK1G3 ZNRF3 SLC39A3 FRMD6 SLC35D2 NOL8 ZNF345 NADSYN1 DERL1 SUFU TBCB ALOX5 GRIPAP1 BIRC6 FGFBP3 NELL2 USP33 SEC24A ZNF217 NRP1 SLC36A1 ARHGAP29 TTC8 NTM NCLN TXNL1 KIAA0319 AKAP8L SVIL NR2C1 MTMR10 NSDHL GNS CPA4 EMP2 ATG4C EPS8 MTMR1 RAB11A GAS2L3 BMP1 SART3 IL18 BKGD CYB5D1 SLC38A10 PLCB1 MAP2K5 ATG13 MAN1A2 PRPF40A PHF8 TCF25 GET3 NXPE3 MMP16 PHTF1 CAMK2D BCAS3 RIC1 SAMD4A PAK3 LRIG3 FAM204A SDF2 PIP4K2A PACS1 CREB1 DERL2 KNTC1 NMD3 ZFYVE9 DPP8 SAFB STEAP3 RNF38 CCNG2 CA12 GNE HOXC6 REEP4 ASXL1 CLU KCND1 MYO9B AKT2 GNA11 SLC9A8 MGA KDM5C CTR9 BRD2 EXO1 TUBA1A SELENOI WDHD1 MIPEP EMC3 CDIPT ZNF586 RBL1 TGFB2 DGCR2 MKKS AP3D1 MBOAT7 OTUD5 DAP3 POLR3A WARS1 PABPN1 KIAA0232 ANO5 HERC4 SMC1A DCP1B ALDH18A1 GRHPR YLPM1 BRMS1 MKI67 MCL1 RBM3 LCOR LRP5 INTS9 PLEKHG3 TLN1 GPCPD1 KDELR2 NOL10 TRMT5 ADAM10 MTAP GEN1 NNT TOPORS TTK ASCC2 MCM3AP WDR89 VPS8 PCOLCE CYC1 RASSF2 ARFGAP3 MYH10 MTRFR RPS24 SEC23A XPO1 TNS3 ZNF664 MADD SC5D DUSP18 CHEK1 NDUFS2 SUV39H1 PALLD LGMN SMAD3 PEX3 SPPL3 LRMDA NPAT GRB2 PCGF5 PITPNB PRPF19 PDK3 GPR162 STT3A RFX3 SMARCA2 R3HDM1 SLC35D1 DEPDC1 INPP5A TIA1 SLC43A2 SMCHD1 BAG6 BBX CCP110 CDC42BPB USP15 RALY MBTPS2 EEF1A2 CCT5 CAMSAP1 KLC1 UFC1 POFUT1 MIER1 COG7 SUN1 GABARAP PPP1CB VPS16 DHTKD1 FAABTP RSU1 TCIRG1 MRC2 MTR EPB41L1 ZNF574 TMEM39A NIBAN2 ZNFX1 PDLIM5 PSMA3 ELOVL5 POLR1A FKBP10 UBE2L3 TRA2B CAT MINPP1 STARD10 HAT1 NBR1 VAV2 NAA60 ESCO2 PPP1R26 FBXO3 ATXN2L ZNF555 SRSF11 PSMA1 ATP5MC1 TLE1 MED16 TGDS STX16 LRP1 ACAD10 NOLC1 LDB1 VAC14 LARP4B RALGPS1 GLS PANK2 BBS10 NANS U2SURP SBF2 GSTZ1 CSTF2 GALNT16 TRIO BZW2 PAPSS2 CMTM6 CCNY RBM12B SESTD1 KANSL2 MYO1D PIGT NIN AXIN2 TMEM63C PDE8A TLE5 TMEM68 DDX31 SLC22A5 TMBIM6 TCF7L2 PSPC1 RMDN1 EFR3A HSPA14 COA1 MAP3K7CL CLSTN3 ZNF211 CKAP5 VCP RBBP6 RANGAP1 XAB2 ATP8B1 MRPL28 PPRC1 ZDHHC2 ZNF185 TXN INO80 PTDSS2 LIG1 NDRG1 PDHB MRPS18B INPP5B SSH1 MEF2D FBXO10 SLC6A15 TRMT6 PSMC2 ITPA TUT7 ZNF121 TOP1MT OSBPL11 NEK4 COX7B ITCH NFXL1 KIAA1549L PTDSS1 SEC63 INPP4A DLGAP5 GET1 CD44 COPG1 PRCP ATM PPP1R7 PIEZO2 SSX2IP PHF20 PDE2A TMEM147 PSEN1 ELAPOR1 MAP3K4 ARHGAP35 CIP2A GRK2 PAN3 PCNX3 TTF2 NEDD4L MYO1E AGPS AP2S1 TSN DAP LRRC28 MAPDA LMAN2 ZFP91 CHD2 SLC39A7 MTG2 RCC1 CABIN1 ATP6V0E1 EEF1D CSNK1D POLR1E TMEM263 ZNF592 AOPEP JMJD6 DENND5B PIP5K1B RNF213 BFAR SNX14 DDX24 HJURP PCID2 TRAFD1 SLC27A4 FASTKD5 L2HGDH LEPR ORC3 MAN1B1 AIG1 BUB1 DEPDC5 GLB1 PINX1 IFT81 STAU1 NUCB2 WAPL PFKM CUL5 CMIP INTS4 ZNF827 CCDC88A NCAM1 LSM14B POLE2 DPY19L3 ATP6V0B IKZF5 MYCBP2 RSF1 CDC27 PFDN4 TSC1 MYL9 UBXN7 OAT RPL18 ABHD12 ATP6V1B2 PAFAH1B1 NEBL GINM1 SMG1 SLC16A10 MTO1 ZNF227 MYO6 SNX9 TENT4B TBC1D22A TARS1 CARD8 FAM234A TBC1D15 PHF6 UBA3 PRPF31 FZD3 MYEOV CAPN5 ZNF776 HIPK2 AURKB UBE2W UBQLN1 CCNE1 FAM199X LAMC2 CECR2 IDS TANC2 C5orf24 PPP2R2D DCBLD2 PARP2 HDAC2 GUSB FDFT1 NFE2L1 AKAP1 CYB5B GDAP2 SPTBN1 WDR7 METTL17 SLCO3A1 KAT6B EPS15 ASNS MYL6B MFSD6 RCL1 CHURC1 CDC50A ZBTB38 NAA10 MET PHLDB2 LDHA CNOT4 GNG12 PIK3C3 BCL7A CCBE1 MAVS ADGRA3 CEP85 LRRC8B NFX1 TRAPPC8 GLG1 TOP6BL MOB1B PEX5 PRKACA ZNF614 LTAP1 BCLAF1 LRRC23 SLC35B4 FBN2 RRBP1 CDKN3 ERCC6L IGFBP5 ZNF462 KLK6 STC1 C21orf91 AAK1 UTP20 UTP6 RNF19A ANP32B PAIP2 COMMD2 TRIM25 DHX29 TMEM214 SPTLC1 CDH11 SORT1 CHAF1B FBXL17 ERBIN NT5DC1 PES1 OCIAD1 DTL CD99L2 MED1 IFIT1 RESF1 OGA DDIAS RNF145 STIL RBMX2 CNOT2 HNRNPU ZBTB3 CDC42SE2 PPIL3 LUC7L3 ADAM12 BLM PXDN CAMKK1 POLE VKORC1 RNF111 OAZ2 NDC80 SAR1B JAG1 SLC44A2 ZZEF1 FAM171B DROSHA PRMT7 DTNA SECISBP2 DOCK9 RTN1 NAA16 FBN1 NUP133 MAN2B1 CD63 TCF20 SLC35A1 NIPAL3 THAP2 TPD52L2 DYNC1LI2 ELMO2 PSMD7 SERPINH1 SLC30A5 SRSF10 STRN ATAD1 FANCG SLC35A3 RTKN2 NCOA1 SREBF2 THRAP3 SLC35C1 EXOC4 DNAAF11 EPB41L5 NAT10 TDP1 DGKZ LRPPRC KIFC1 SLC12A4 EPRS1 INTS7 CALCOCO2 FGFR1 ZNF845 SEC23IP ALG8 CLCN3 PLCG1 NOX4 RNF141 KCNMA1 COQ9 ZNF805 NDC1 INCENP AMMECR1L RNF114 MVK CGGBP1 SLC25A3 STK38L ZBTB14 AMOT TMEM109 MAPRE2 DEPDC1B PRKAA1 ESD SLC25A23 COX6B1 SENP3 PIGN ABHD2 TMED4 KRABD4 SGCB MAP1A RARA DCLRE1A DYNC1LI1 SLC33A1 ACVR1B STRADA ENTPD6 SPAG9 B3GLCT MRPL2 HROB MMP14 ZBTB44 KATNAL1 RCAN1 TSPO PNP MORF4L2 AAR2 RPTOR GPBP1L1 RALGAPA2 HECTD2 HNRNPLL ZGRF1 ZBED5

Column: supp_gkv1460_nar-02239-a-2015-File009.xlsx-S2-D_Guanylated_cCE_gene_lists-Unnamed_1
Caption: SUPPLEMENTARY DATA
Genes (28): YY1AP1 POLR1C ADPGK PLS3 ABCD3 MAD2L2 SAE1 ME2 RARS2 BSG PIGK RHOA RNMT FOXP1 ASPH OS9 CAP1 CRYZ PCMT1 DIAPH1 NT5DC2 WDR3 RPN2 PTCD3 SETDB1 EYA3 EIF3B SF3B3

Column: supp_gkv1460_nar-02239-a-2015-File009.xlsx-S2-D_Guanylated_cCE_gene_lists-Unnamed_4
Caption: SUPPLEMENTARY DATA
Genes (35): NDRG3 MYBL2 RTCB PPP1R12A CIRBP PTK2 RBM39 ASPM ZC3H14 MAP3K7 CEPT1 SENP6 CLCC1 ARMC8 MARCHF6 UBA6 MOCS2 TRAM1 AGFG1 ERGIC3 NCAPD2 YARS2 TRIM33 TMEM135 ATP13A3 CDYL FBXO28 VEGFA LAMB1 KDM3B RSL1D1 HIF1A CWC27 LYAR GTF2E2

Column: supp_gkv1460_nar-02239-a-2015-File009.xlsx-S2-D_Guanylated_cCE_gene_lists-Unnamed_7
Caption: SUPPLEMENTARY DATA
Genes (47): TEX10 MCM5 ZFAND5 SQLE TMX1 SLC44A1 NIPBL CRLS1 LMBR1 ARHGEF12 KLHDC3 IPO9 NDUFS1 EIF3I BABAM2 TCTN3 IDE POLR2D HDLBP MYO10 RHBDD2 USP34 PRPS1 AHSA1 SMC3 POMGNT1 SEC24C ERO1A CLTC ECD GOT1 ACO1 EFTUD2 GOLT1B ICMT USO1 IPO7 NBAS TSPAN3 ERG28 GALNT1 MIB1 WDFY3 PRKDC CCT7 ICE2 PAM

Column: supp_gkv1460_nar-02239-a-2015-File009.xlsx-S2-D_Guanylated_cCE_gene_lists-Unnamed_10
Caption: SUPPLEMENTARY DATA
Genes (38): STAT3 LAS1L PDS5B RAB31 TPX2 DNAJC1 KDELR1 PTP4A1 MED13 PSMB7 PDXK CPNE3 UBE3A EIF3A RCC2 SLC71A2 DIS3 FANCI ITGB1 NOP58 RFT1 WDR75 TOMM34 KAT6A LAMP2 TYW3 SMAD4 ANKRD17 CPSF3 NUP37 SEC23B NUP43 MAP4 EXOSC10 WDR43 MRPL47 RAB18 SLC38A2

Column: supp_gkv1460_nar-02239-a-2015-File009.xlsx-S2-D_Guanylated_cCE_gene_lists-Unnamed_13
Caption: SUPPLEMENTARY DATA
Genes (121): PRKAA1 ANTXR1 CTSB DEDD MGA QRICH1 RAP1GDS1 TUBA1A NDC1 WDHD1 PFKM CLU SLC39A14 GRB2 RHOT1 SMARCA2 TIMMDC1 MAPK14 AURKB USP14 PARP1 ODC1 HERC4 CCPG1 EPRS1 MYO1E VCP MTAP TCF7L2 TMEM263 DHX32 PIEZO2 TRIM37 SSR2 NOLC1 FARP1 RPAP3 MET BCLAF1 NBR1 COQ9 SLC25A32 BLTP3A ACTL6A YTHDC2 CHEK1 RNF141 NAXE SUN1 THRAP3 ANP32B SUPT6H MTIF2 CFAP68 ALDH7A1 RNF145 FKBP10 DHX30 APEH ITPA PDE8A CHAF1B ESD ACAT1 GLB1 CD44 BBX ATP5PF CHURC1 MYH10 NAT10 NUP88 ERMP1 RSU1 ROBO1 MKI67 TPD52L2 GNS PGK1 VPS25 MXRA7 PIGT DLGAP5 EXOC4 EFEMP1 SMC1A MORF4L2 THOC2 PANK2 RNF213 PQBP1 NAA60 GPX4 USP33 CFL2 PSMD7 U2SURP STRBP MYH9 PEX5 EFR3A RETREG2 TDP2 VKORC1 ERBIN PRCP MYCBP2 ORC3 COG4 ATP6V0B SON CHD3 GTF3C3 ZFP91 UBE2T RALGAPA2 PYGL SSX2IP SLC44A2 CKAP5 MRPS27

Column: supp_gkv1460_nar-02239-a-2015-File009.xlsx-S2-D_Guanylated_cCE_gene_lists-Unnamed_16
Caption: SUPPLEMENTARY DATA
Genes (87): THUMPD3 ZBED5 WAPL IFIT1 FAM234A MRRF BUB1 RMDN1 PFDN4 VPS51 CUL5 KIF20A PLP2 SEPTIN9 PHLDB2 LUC7L3 MMS19 NUCB2 CDC27 MTNAP1 APH1A TBCB PCGF5 TBCE PTOV1 TNFRSF1A TGDS MCM3AP STX16 BRMS1 JKAMP ATAD1 NRDC POLE2 PCNX3 NT5DC1 OGA SNX14 NR2C1 THYN1 ZNF106 CSNK1G3 KIF2C NFATC3 PCNX1 TRA2B COA1 OTUD5 COMMD2 TSG101 NSDHL PSMD8 BZW2 TIMM21 SHISA5 TAX1BP1 ANKH SEC63 RNF114 NOL10 ELAC2 CLSPN PPP1R7 ALG8 TMEM68 IFNAR2 MRPL2 CIB1 KNTC1 ASNS SERPINH1 ATG4C LETMD1 CDC6 NEDD4L CDC42SE2 ESCO2 EXOSC9 SELENOI PCID2 FAM199X PSMC2 SKP2 DERL1 DTL ANO6 BCAP29

Column: supp_gkv1460_nar-02239-a-2015-File009.xlsx-S2-E_Uridylated_cCE_gene_lists-Unnamed_1
Caption: SUPPLEMENTARY DATA
Genes (38): CDYL NUP160 CLCC1 HIF1A PPARG EYA3 RANBP2 PTK2 HNRNPUL1 ATG5 SF3B3 ANAPC4 WDR26 RBM39 PTCD3 RNMT HUWE1 UBA6 ASPM SENP6 NCAPD2 MTREX RARS2 NCAPH ATP13A3 MAX AGFG1 TRIM33 PCMT1 EIF3B SLC7A5 MYBL2 PPP1R12A UACA PTPA KDM3B CTSA BLTP2

Column: supp_gkv1460_nar-02239-a-2015-File009.xlsx-S2-E_Uridylated_cCE_gene_lists-Unnamed_4
Caption: SUPPLEMENTARY DATA
Genes (27): TPD52 DIAPH1 MAGED2 RPS16 ERGIC3 MAD2L2 SETDB1 TPGS2 NUP205 COX7C GTF2E2 ME2 MOCS2 MAP3K7 POLR1C CIRBP NT5DC2 OS9 CDS2 RPN2 IMPDH2 CWC27 DCTN3 ZC3H14 TRAM1 FOXP1 NUDCD1

Column: supp_gkv1460_nar-02239-a-2015-File009.xlsx-S2-E_Uridylated_cCE_gene_lists-Unnamed_7
Caption: SUPPLEMENTARY DATA
Genes (62): EIF3A SLC38A2 NUP85 CAPRIN1 USO1 KDELR1 ACTR3 TPR SLC71A2 NOL11 MYO10 KIAA0586 PDS5B WDR43 MAGT1 RRM1 KAT6A PTPN11 NBAS PRPF38A USP34 PTP4A1 G3BP1 STAT3 EIF5 TM9SF3 GOLT1B NUP188 SPAG5 CORO1C MED13 TEX10 INTS13 STAU2 EIF3I NUP43 NIPBL KLHDC3 SLC44A1 PPP4R1 SSR1 SLC38A1 CLTC PAM ATAD2 GALNT1 ERP44 RFT1 MAP4 IDE MIB1 YIPF5 UBE3A ANKRD17 TMX1 CPNE3 RCC2 EXOSC10 HAUS6 MTMR2 TBL1XR1 BAZ1B

Column: supp_gkv1460_nar-02239-a-2015-File009.xlsx-S2-E_Uridylated_cCE_gene_lists-Unnamed_10
Caption: SUPPLEMENTARY DATA
Genes (23): RHBDD2 CCT7 FANCI NCBP1 ERG28 BABAM2 POLR2D PSMB7 EIF3H ACO1 IPO9 MCM6 AHSA1 KPNA1 XRN2 MCM5 NXF1 ERO1A LAMP1 TRAPPC6B NDUFS1 POMGNT1 PSAP

Column: supp_gkv1460_nar-02239-a-2015-File009.xlsx-S2-E_Uridylated_cCE_gene_lists-Unnamed_13
Caption: SUPPLEMENTARY DATA
Genes (129): NFX1 MIA3 KPNA4 DROSHA SEC63 TRAPPC8 MKI67 SLCO3A1 PCNX1 EXO1 THYN1 KIF2C MCM3AP TBCE EMP2 HDAC6 MYH10 HSPA14 CFL2 ARIH2 NAA15 SLC16A1 SMCHD1 STT3A CDC27 STAU1 NOL8 LMAN2 PHF6 RALGAPA2 RCC1 AGPS WARS1 ERBIN KTN1 SMAD3 TOP2A SNX14 HERC4 PHLDB2 CUL5 U2SURP CLSPN MYCBP2 FAABTP ACTN4 KLF6 SMC1A ZFP91 ANTXR1 CTDSPL2 FAM204A DEPDC1 PALLD GOLGA2 NBR1 BBX SLC25A23 PDK3 ZBED5 TMEM203 PHF20L1 TUT7 ANP32B SELENOI SUPT6H MMS19 NUP58 BIRC6 SLC71A1 TCF7L2 USP15 USP33 SEC16A CHD3 CKAP5 MTO1 MTAP RB1CC1 STX16 ASNS WAPL MXRA7 PLPP1 RSU1 KNTC1 SON OGA NUFIP2 TOPORS CIP2A SEPTIN9 SOAT1 EXOSC9 TSPAN14 PRPF6 COPG1 SLC35A3 PCNX3 RBBP6 DEDD KDELR2 MGA UBTF NSDHL PEX5 CDCA2 LIN54 MICALL1 NDC80 GNG12 NAT10 TTK OPA1 ORC1 OTUD5 LRPPRC BTAF1 PGK1 DTL RHOT1 PDCD11 SPAG9 CDK9 UBE2L3 RANGAP1 APEH ESCO2 VAC14

Column: supp_gkv1460_nar-02239-a-2015-File009.xlsx-S2-E_Uridylated_cCE_gene_lists-Unnamed_16
Caption: SUPPLEMENTARY DATA
Genes (111): RPS24 ALG8 PTOV1 ATP6V1B2 COMMD2 AP3M1 SLC39A14 ITPA RNF213 UBQLN1 VPS25 BFAR BRMS1 TNFRSF1A CLU CHAF1B AAR2 SLC44A2 ATM DAP3 POLE2 HEXA DHX30 NOL10 CYB5B UNC119 LIG3 CNOT2 CZIB NMD3 COA1 ATF6 RBM3 HAT1 GPX4 PSPC1 VCL THUMPD3 TSG101 VKORC1 CYC1 EEF1D ATG13 MTNAP1 COX7B TRIM25 NRDC GABARAP CD63 PRKAA1 TMEM147 FANCG PRCP C12orf57 TIA1 SLC25A3 ATP6V1H LDHB RFC5 PIEZO2 COX6B1 DCLRE1C TRAFD1 PSMA3 NFATC3 RPS23 ARFGAP2 TRIP10 PABPN1 JKAMP PIGT ATP5MC1 AURKB SCP2 DDB2 KRR1 POLR3A MKKS SKIL GET1 SORT1 IL18 GRB2 ERMP1 WDHD1 ACTL6A GLB1 MAN2B1 CHURC1 ACAT1 PMPCB SDF2 TIMP1 RMDN1 PLP2 TDP2 MIPEP DERL2 FKBP2 USP14 PRDX4 VPS51 CTSB PCGF5 PQBP1 AKAP1 SPTAN1 QRICH1 ATAD1 CSTF2 MCL1

Column: supp_gkv1460_nar-02239-a-2015-File009.xlsx-S2-F_Modified_cCE_gene_lists-Unnamed_1
Caption: SUPPLEMENTARY DATA
Genes (38): SF3B3 WDR26 ATG5 AGFG1 CLCC1 GLE1 PTCD3 ATP13A3 PCMT1 RHOA RPN2 SENP6 MTREX MAX ASPM BLTP2 TAF2 NCAPH EIF3B PTPA HUWE1 MYBL2 RARS2 HNRNPUL1 ANAPC4 SRPRA NUP160 RNMT TRIM33 UACA CHD4 CTSA ABCD3 PPP1R12A EYA3 RAB1A PTK2 NCAPD2

Column: supp_gkv1460_nar-02239-a-2015-File009.xlsx-S2-F_Modified_cCE_gene_lists-Unnamed_4
Caption: SUPPLEMENTARY DATA
Genes (17): IMPDH2 ARMC8 ERGIC3 OS9 RPS16 EIF3D GTF2E2 TRAM1 MAD2L2 CIRBP CWC27 TMEM135 NUP107 DCTN3 MAGED2 COX7C MOCS2

Column: supp_gkv1460_nar-02239-a-2015-File009.xlsx-S2-F_Modified_cCE_gene_lists-Unnamed_7
Caption: SUPPLEMENTARY DATA
Genes (62): NIPBL CRLS1 WDFY3 PDS5B YIPF5 RRM1 TM9SF3 CSDE1 TPR AARS1 NUP155 SPAG5 ACOX1 ARHGEF12 SLC44A1 MIB1 GOT1 CORO1C EIF2S1 FTO EIF3I KAT6A TEX10 TMX1 NUP43 GOLT1B NBAS DIS3 NDUFS1 RCC2 SLC38A1 USP34 PTPN11 PRKDC INTS13 GALNT1 SQLE POMGNT1 IDE IL6ST UBE3A KIAA0586 PTP4A1 CPNE3 SMC3 G3BP1 DNAJC1 USO1 NUP188 BAZ1B ATAD2 CLTC KLHDC3 KDELR1 MYO10 NUP85 DDB1 CERS2 EIF3A LMAN1 PRPF38A ICMT

Column: supp_gkv1460_nar-02239-a-2015-File009.xlsx-S2-F_Modified_cCE_gene_lists-Unnamed_10
Caption: SUPPLEMENTARY DATA
Genes (20): DOCK7 LBR PDXK SMAD4 DHX9 VEZT PPP2CA THBS1 FANCI TRAPPC6B RAB18 MRPL47 POLR2D NXF1 NOP58 DNAJA2 WDR75 WDR43 TYW3 CPSF3

Column: supp_gkv1460_nar-02239-a-2015-File009.xlsx-S2-F_Modified_cCE_gene_lists-Unnamed_13
Caption: SUPPLEMENTARY DATA
Genes (140): CDK9 TMTC3 USP33 CCPG1 LMAN2 DEPDC1 TGDS MMS19 CUL5 PCNX1 SOAT1 RNF145 SON NBR1 ACTN4 TRIM25 PGK1 MAPK14 RB1CC1 SPAG9 UBE2L3 CFL2 NAT10 DLGAP5 MTAP RCL1 USP15 ERBIN SSX2IP BTAF1 OGA ORC1 TUBA1A DROSHA RPAP3 SEC16A PCNX3 KIF20A TCF7L2 DEDD MCM3AP TUT7 MYH9 SNX14 PRCP DENND5B CHAF1B UBTF RBBP6 TSPAN14 GOLGA2 NAA15 GTF3C3 TPD52L2 ANTXR1 MAVS RALGAPA2 ALDH7A1 COQ9 THRAP3 KRR1 ATM NOLC1 GNG12 PALLD PDCD11 AGPS SEPTIN9 SUN1 USP14 CFAP68 ROBO1 CHD3 MIA3 KIAA1191 MYO1E U2SURP ODC1 TRAPPC8 MICALL1 THUMPD3 KNTC1 ARIH2 MYCBP2 FKBP2 STX16 SAP30BP SLC25A23 CSNK1G3 HERC4 LARP4B ZNF106 TOP2A TOPORS SLCO3A1 SUPT6H PIEZO2 CDCA2 PRPF40A KIF2C STT3A EXO1 SLC39A14 NFX1 PRPF6 NUFIP2 RNF168 SMAD3 MKI67 OPA1 SMC1A TARS1 CKAP5 SSR2 SLC71A1 MYH10 NOL8 BFAR FAABTP SNX1 PDK3 CDC27 EMP2 THYN1 BBX ATP6V0B SMCHD1 MYL6B TRIM37 SVIL PLPP1 LIN54 TRIP10 KTN1 GNS CALU TTK ZFP91 RHOT1 PEX5

Column: supp_gkv1460_nar-02239-a-2015-File009.xlsx-S2-F_Modified_cCE_gene_lists-Unnamed_16
Caption: SUPPLEMENTARY DATA
Genes (91): PLP2 MIER1 TMEM68 GET1 BRMS1 ATP5MC1 ALG8 ATP6V1B2 PAF1 POLE2 PABPN1 APH1A TMEM50A MCL1 COX6B1 NRDC PPP1R7 CYC1 VPS51 QRICH1 KANSL2 MRPL2 CSTF2 CD9 C12orf57 TMEM147 TSG101 NR2C1 PSMA2 SKIL RPS24 HAT1 PSMD8 NCAPG2 NAA10 TRAFD1 UTP6 TIMP1 CDC6 TIMM21 NMD3 NME7 ALDH18A1 LDHB NT5DC1 DERL1 DHX15 TRA2B PQBP1 OCIAD1 RPL18 BCAP29 GABARAP DDB2 NUCB2 PRDX4 COA1 MAN2B1 ATAD1 EXOSC9 FKBP10 PFDN4 BZW2 TNFRSF1A PTOV1 MBTPS2 IFNAR2 EEF1D COX7B TXN TIGAR ZBED5 BIRC5 CYB5D1 CD63 VCL CZIB RNF114 PSMA3 AP3M1 AURKB PSPC1 SDF2 RPS23 SUV39H1 SLC25A3 RMDN1 CNOT2 JKAMP POFUT1 PPIL3
